Paper: PMC10598022 (part 2 of 2)
Source: Rummagene, which extracts columns of genes from supplementary tables. Genes are given as human symbols even where the study used another organism, and not in the table's order.

Column: 42003_2023_5359_MOESM7_ESM.xlsx-Annotation-Gene_Symbol
Caption: that identifies genes in pairs of species that are both convergent and under positive selection8**4**  Supplementary Data 4
Genes (479): AARS1 ABCB7 ABCB8 ACADL ACOX2 ACTL7A ADGRA2 ADGRG2 ADHFE1 ADIPOQ ADRB1 AGO3 AIPL1 ALKBH1 ALPK1 ALS2 AMD1 AMER3 AMPD2 AMPD3 ANAPC4 ANKRD12 ANTXR2 ANXA13 ANXA5 ARHGAP25 ARHGAP36 ARHGEF16 ARID4A ARL13A ARSL ASAH1 ASL ASTL ATG4A ATP10B ATPSCKMT ATXN7 AUTS2 AVPI1 AZIN1 BBS10 BCAT1 BEND4 BGLAP BLOC1S2 BRICD5 BSG BTBD19 C15orf40 C18orf54 C19orf47 C1GALT1C1 C3orf38 C4orf33 CALCRL CALHM1 CCDC12 CCDC13 CCDC69 CCDC81 CCNB2 CCNF CCNG1 CCNY CD40LG CD63 CD81 CDC42EP3 CDKN2B CEBPB CFAP300 CFAP36 CHCHD1 CHN1 CHRNA3 CHTF18 CIB2 CIPC CKS1B CLCN1 CLEC2L CLN5 CLSTN2 CLTC CLXN CNKSR2 COL14A1 COPB2 COQ10A CRB1 CRLF2 CRLS1 CSF2RA CSNK1G3 CYP2C19 CYP3A7 CYP4B1 CYSLTR2 DAPK1 DCST1 DDOST DDX21 DDX43 DLAT DMRT1 DNAJC30 DOK3 DOP1B DTX3L EBP ECHDC1 EDEM3 EEF1D EIF5A2 ELK4 EMCN EMID1 ENDOV ENTREP2 EPRS1 ERCC6L ERI1 ESPN ESYT1 ETAA1 ETFBKMT ETV6 EXOSC4 EZH2 F10 FAAH FAM124A FAM124B FAM13A FAM178B FAM8A1 FAT2 FBXO15 FBXO21 FCER1G FDX2 FICD FJX1 FKBP11 FKRP FRMD7 FSHR G6PC1 GALE GALNT15 GATA6 GATC GCG GCM1 GCSH GDPD5 GFPT1 GFRA2 GFRA3 GGT5 GHRH GK GLB1L2 GLE1 GNB5 GNPTAB GNRH1 GPAM GPR156 GPR157 GPR160 GPR174 GPR25 GPR82 GPRIN3 GXYLT1 GYG2 HACL1 HADH HAUS1 HHIPL2 HMGA1 HNRNPD HSD17B2 HSPBAP1 HYLS1 IGFALS IL17C IL17RE IL20RB IL22RA1 IL2RB IL4 INKA2 INPPL1 INTS3 INTS4 INTS6L IQCC IRAG2 ITGB1BP1 JUND KCTD14 KCTD16 KIAA0408 KIF6 KLHDC7A KLHL24 KRT23 KTI12 LAG3 LAMP2 LAMTOR2 LARP4 LARP6 LEMD2 LHFPL5 LIMA1 LIPT2 LMX1B LOX LRIF1 LRP2BP LRSAM1 LSMEM2 LSP1 MALL MANBA MAP6 MAP7D3 MAPK1 MCAM MCU METTL25 METTL2B MFSD6 MGA MIEN1 MIS18BP1 MLLT3 MMRN1 MMRN2 MMS22L MPL MRM1 MRPL10 MRPL21 MRPL3 MRPL30 MRPL39 MRPS18C MRPS31 MTRF1 MVK MX1 MYO16 MYO5A NAA50 NANOG NCF4 NCS1 NDUFA11 NEDD4 NFASC NICN1 NIN NMI NOL11 NOPCHAP1 NPR2 NRDC NRSN1 NSMAF NSMCE4A NUBPL NUDT16L1 NXT2 ODR4 OGFOD3 OGFR OLAH OMD OSBPL11 OTP OTUD4 OVCH2 OXLD1 P2RX4 PAIP1 PAQR9 PARL PARS2 PCCB PCDHB4 PCMT1 PDE4D PDK3 PDLIM5 PEDS1 PER3 PEX1 PGM1 PHB1 PHKA1 PHKB PHOX2A PHPT1 PI4K2B PIGX PITPNA PKP2 PLA1A PLA2R1 PLCH2 PLD3 PMPCB POLG POLI POP4 PPA2 PPIC PPIL4 PPIP5K2 PPP1R9A PPP1R9B PRAP1 PRKAG2 PRKCI PRMT7 PRMT8 PSMA6 PTAFR PUF60 PUS7L PXK QPCTL RAB15 RABIF RABL2A RAD51 RASEF RBBP8 RBFOX2 RBM8A RCOR3 RETREG1 RFC4 RFNG RHCE RIPK4 RLN3 RPAP3 RPRD2 RRM2B RTKN RWDD2A SAP30 SARM1 SCG2 SCP2 SEC24B SELPLG SEPTIN11 SERINC3 SERINC4 SETDB2 SFT2D1 SH2D5 SLA2 SLAMF1 SLAMF7 SLC16A10 SLC22A3 SLC25A17 SLC25A51 SLC29A4 SLC2A9 SLC35E4 SLC35F2 SLC38A6 SLC45A3 SLC49A3 SLC66A3 SLC6A13 SLC6A5 SLCO1B3 SMAGP SMARCAD1 SMC4 SNX7 SOAT1 SOWAHB SP5 SPATA7 SPP1 SPPL2A SRCIN1 SRD5A3 ST6GALNAC4 STBD1 STON1 STRADB STRAP SUGCT SV2A SYT14 SYT4 TACC3 TAF1A TAF7 TAL2 TARS2 TASL TEDC2 TERB2 TERT TEX36 TFB2M TIMD4 TMC6 TMCO4 TMEM135 TMEM141 TMEM150C TMEM174 TMEM213 TMEM218 TMEM220 TMEM221 TMEM62 TMEM80 TMTC1 TNFAIP2 TNFRSF25 TOR3A TP53RK TPTE2 TPX2 TRB TRIM39 TRIP4 TRPM5 TSKU TSPAN8 TSSC4 TTF1 TTYH3 TUBGCP2 TUBGCP6 TYRP1 TYW3 UBA1 UBR2 UBXN10 UBXN4 UGGT2 UQCC1 UQCRC1 USP16 USP35 USP4 WDPCP WDR12 WDR25 WDR45B YEATS2 ZBTB39 ZBTB48 ZC2HC1C ZCCHC8 ZDHHC16 ZDHHC3 ZGRF1 ZNF106 ZNF365 ZNF592 ZNF746 ZNF839

Column: 42003_2023_5359_MOESM4_ESM.xlsx-Annotation-foreground; 42003_2023_5359_MOESM4_ESM.xlsx-Annotation-Gene_Symbol
Caption: branch-site models37,38 and protein convergence tests39 (see Supplementary Fig. 2 for workflow). We identified 609**1**  Supplementary Data 1
Genes (88): AARS1 ABCA9 ABCB1 ACOX2 AGT ALB ALPK2 ANPEP ASTL ATRIP BBS10 BLTP3A BRCA1 BUB1 CD34 CD7 CEP295 CEP350 CHD6 CMYA5 COL3A1 CPAP CRACDL CSF2RB CUL9 DMBT1 DNAI3 DOP1B EIF4G1 ERCC6L2 F10 FAM161A FASN FBXO43 GAS2L2 GFRA3 GP1BA GPR82 HDAC7 HEPH HEXB HRH1 HYDIN ICE2 IFI35 IFIT5 IGFN1 IGSF10 IL2RA KIF6 KNOP1 LCOR MAP3K19 MAPT MIA3 MLH3 MMUT MYCBPAP NOL11 NPHP4 NUSAP1 ODR4 OMD PALB2 PPIL4 PRR33 RAD51AP2 RHBDD1 SAMD9L SETX SHLD2 SIMC1 SLC2A10 SMARCAD1 SMC4 SMYD4 SOX30 SPATA16 SPECC1 SPG11 SPICE1 STON1 TICRR TMTC1 TXNDC16 UIMC1 VRK2 ZFYVE19

Column: 42003_2023_5359_MOESM6_ESM.xlsx-Annotation-foreground
Caption: stringent Hyphy RELAX model. Size of circles corresponds to the number of genes, with 9**3**  Supplementary Data 3
Genes (358): AASDHPPT ABCF2 ABHD12B ACER3 ACOT9 ACSL6 ACTR3 ADIG ADPRS ADRA1A AEBP2 ALDH7A1 ALDH9A1 AMT ANO1 AQP4 ARAP1 AREG ARGLU1 ARID3A ARTN ATG16L1 ATN1 ATOH8 AXIN2 BAG4 BHLHE23 BIN2 BLOC1S4 BLVRA BMP1 BMP4 BPHL BPNT2 BRD3 C1QA CA3 CACFD1 CAPRIN1 CASC3 CBARP CBR1 CCDC126 CCDC6 CCDC71L CCL20 CCN1 CCNE1 CCT4 CD151 CD320 CDIP1 CDK2AP1 CDKL5 CEND1 CENPS CEP76 CFD CHMP7 CHPF CHRDL2 CITED2 CIZ1 CLEC4F CLPB CLRN1 CLSTN3 CNTF COA8 COMMD8 COQ9 COX7A2L CRLF1 CRYBB2 CTDSPL2 CTNS CYP51A1 DBI DDAH1 DLG1 DLGAP4 DMC1 DOCK7 DPAGT1 DPCD DPM1 DRD3 DTYMK DUSP8 DYNC1H1 EFNB1 EIF3A EIF3F ELOVL7 EMC7 ENHO ENTPD5 EPS15L1 ETNK2 ETV5 EYA1 FABP3 FADS6 FAM222B FBXO41 FEV FEZ1 FFAR4 FIBCD1 FKBP10 FOSB FUCA2 G6PC2 GALT GCH1 GCLM GHSR GID4 GIT1 GJA3 GLIPR2 GMPPB GNA12 GOLPH3 GOLT1A GPN2 GPN3 GRAMD2A GRHPR GRPEL1 GSE1 GTPBP1 HBB HDX HEMGN HEYL HNRNPAB HOXA4 HOXB2 HOXB3 HOXC10 HOXC5 HOXD13 HTRA3 IGSF11 INTS12 ITFG1 JSRP1 KCNG3 KCNK3 KCNN1 KCNS1 KCNT1 KDM8 KIF5B KLHL34 LASP1 LDB1 LHX3 LIAS LIMD2 LINGO3 LLPH LOXL1 LPAR1 LRFN5 LRRC75B LRRC8A LRRN2 LSM11 LURAP1L LYPD6 LZTS3 MACO1 MAFA MAP7D2 MAPK1IP1L MARCKS MAX MBTPS1 MED4 MEF2B METTL21A METTL8 METTL9 MEX3A MLANA MPHOSPH6 MPLKIP MRPL19 MRPL28 MRPL55 MTREX MYT1 NAA30 NALF2 NARS2 NBL1 NDUFB1 NEUROD2 NONO NOS1AP NR1D1 NR2F2 NUDCD2 NUDT2 P4HA2 PAAF1 PAIP2 PARP1 PAXBP1 PDE2A PDE6B PDE6D PDHA1 PDS5A PDX1 PET117 PGAP2 PGAP4 PHACTR4 PHF11 PHKA2 PHLDA3 PICALM PLEKHA2 PLPP6 PLPPR1 PMP22 PNO1 PNRC1 POLDIP3 POU2F1 PPARA PPIF PRPF38B PSMD10 PSMG2 PSTK PTGDS PTK2 PTMA PTP4A2 PTRH2 PURG PXDC1 PXYLP1 QDPR RAB11FIP4 RAB1A RAB7B RAD1 RALBP1 RAPGEF3 RARA RBM11 RBM15 RC3H2 RDH14 RGCC RHBDL3 RILPL2 RNF138 RNFT1 RPH3A RPP25L RPP40 RPRML RPS19BP1 RRM2 RSPH9 RUFY1 RUNDC3B S100P SATB1 SBSPON SCOC SEC22A SEMA6A SEPTIN5 SFPQ SGPP2 SHC1 SIVA1 SIX3 SLC12A1 SLC19A2 SLC19A3 SLC25A19 SLC25A36 SLC26A4 SLC30A3 SLC33A1 SLC35D2 SLC39A11 SLC6A11 SLITRK3 SMDT1 SMG6 SMURF2 SNX10 SNX21 SNX4 SOCS1 SOX10 SPC25 SPPL2B SQLE SREK1 SRSF10 SRSF11 ST3GAL3 ST8SIA2 STK11 STK17A STOML2 STOX2 STX16 SVBP SYAP1 TAB3 TBP TBR1 TCF21 TENT4A TGIF2 THRA TLCD1 TMEM158 TMEM269 TMEM59 TMEM65 TNMD TPGS2 TRA2A TRIM67 TRPA1 TSC22D4 TSLIG3B TSPAN7 TTC9 TXLNA UNC50 UQCR11 USP14 VAMP8 WDFY1 WFDC2 WNT4 WWP2 XG ZAR1L ZBTB2 ZBTB20 ZC3HC1 ZDHHC9 ZNF395 ZNG1A

Column: 42003_2023_5359_MOESM6_ESM.xlsx-Annotation-Gene_Symbol
Caption: stringent Hyphy RELAX model. Size of circles corresponds to the number of genes, with 9**3**  Supplementary Data 3
Genes (368): AASDHPPT ABCF2 ABHD12B ACER3 ACOT9 ACSL6 ACTR3 ADIG ADPRS ADRA1A AEBP2 ALDH7A1 ALDH9A1 AMT ANO1 AQP4 ARAP1 AREG ARGLU1 ARID3A ARTN ATG16L1 ATN1 ATOH8 AXIN2 BAG4 BHLHE23 BIN2 BLOC1S4 BLVRA BMP1 BMP4 BPHL BPNT2 BRD3 C1QA C1orf50 C2orf68 C2orf69 C9orf40 CA3 CACFD1 CAPRIN1 CASC3 CBARP CBR1 CCDC126 CCDC6 CCDC71L CCL20 CCN1 CCN5 CCNE1 CCT4 CD151 CD320 CDIP1 CDK2AP1 CDKL5 CEND1 CENPS CEP76 CFD CHMP7 CHPF CHRDL2 CITED2 CIZ1 CLEC4F CLPB CLRN1 CLSTN3 CNTF COA8 COL1A1 COMMD8 COQ9 COX7A2L CRLF1 CRYBB2 CTDSPL2 CTNS CYP51A1 DBI DDAH1 DLG1 DLGAP4 DMC1 DOCK7 DPAGT1 DPCD DPM1 DRD3 DTYMK DUSP8 DYNC1H1 EFNB1 EIF3A EIF3F ELOVL7 EMC7 ENHO ENTPD5 EPS15L1 ETNK2 ETV5 EYA1 FABP3 FADS6 FAM222B FBXO41 FEV FEZ1 FFAR4 FIBCD1 FKBP10 FOSB FUCA2 G6PC2 GALT GCH1 GCLM GHSR GID4 GIT1 GJA3 GLIPR2 GMPPB GNA12 GOLPH3 GOLT1A GPN2 GPN3 GRAMD2A GRHPR GRPEL1 GSE1 GTPBP1 HBB HDX HEMGN HEYL HNRNPAB HOXA4 HOXB2 HOXB3 HOXC10 HOXC5 HOXD13 HTRA3 IFT70A IGSF11 INTS12 ITFG1 JSRP1 KCNG3 KCNK3 KCNN1 KCNS1 KCNT1 KDM8 KIF5B KLHL34 LASP1 LDB1 LHX3 LIAS LIMD2 LINGO3 LLPH LOXL1 LPAR1 LRFN5 LRRC75B LRRC8A LRRN2 LSM11 LURAP1L LYPD6 LZTS3 MACO1 MAFA MAP7D2 MAPK1IP1L MARCKS MAX MBTPS1 MED4 MEF2B METTL21A METTL8 METTL9 MEX3A MLANA MMP23B MPHOSPH6 MPLKIP MRPL19 MRPL28 MRPL55 MTREX MYT1 NAA30 NALF2 NARS2 NAT8 NBL1 NDUFB1 NEUROD2 NONO NOS1AP NR1D1 NR2F2 NUDCD2 NUDT2 P4HA2 PAAF1 PAIP2 PARP1 PAXBP1 PDE2A PDE6B PDE6D PDHA1 PDS5A PDX1 PET117 PGAP2 PGAP4 PHACTR4 PHF11 PHKA2 PHLDA3 PICALM PLEKHA2 PLPP6 PLPPR1 PMP22 PNO1 PNRC1 POLDIP3 POU2F1 PPARA PPIF PRPF38B PSMD10 PSMG2 PSTK PTGDS PTK2 PTMA PTP4A2 PTRH2 PURG PXDC1 PXYLP1 QDPR RAB11FIP4 RAB1A RAB7B RAD1 RALBP1 RAPGEF3 RARA RASL11A RBM11 RBM15 RC3H2 RDH14 RGCC RHBDL3 RILPL2 RNF138 RNFT1 RPH3A RPP25L RPP40 RPRML RPS19BP1 RRM2 RSPH9 RUFY1 RUNDC3B S100P SATB1 SBSPON SCOC SEC22A SEMA6A SEPTIN5 SFPQ SGPP2 SHC1 SIVA1 SIX3 SLC12A1 SLC19A2 SLC19A3 SLC25A19 SLC25A36 SLC26A4 SLC30A3 SLC33A1 SLC35D2 SLC39A11 SLC6A11 SLITRK3 SMDT1 SMG6 SMURF2 SNX10 SNX21 SNX4 SOCS1 SOX10 SPC25 SPPL2B SQLE SREK1 SRSF10 SRSF11 ST3GAL3 ST8SIA2 STK11 STK17A STOML2 STOX2 STX16 SVBP SYAP1 TAB3 TBP TBR1 TCF21 TENT4A TGIF2 THRA TLCD1 TMEM158 TMEM269 TMEM59 TMEM65 TNMD TPGS2 TRA2A TRIM67 TRPA1 TSC22D4 TSLIG3B TSPAN7 TTC9 TXLNA UNC50 UQCR11 USP14 VAMP8 WDFY1 WFDC2 WNT4 WWP2 XG ZAR1L ZBTB2 ZBTB20 ZC3HC1 ZDHHC9 ZNF395 ZNG1A

Column: 42003_2023_5359_MOESM8_ESM.xlsx-Annotation-foreground
Caption: species that have convergently evolved plunge-diving. See Supplementary Note 4 and Supplementary Data 4, **5**  Supplementary Data 5
Genes (319): AARS1 ABHD15 ABRA ACTL7A ADAM8 ADAMTS7 ADAMTSL5 ADGRA2 ADGRB2 ADGRF5 AHNAK2 AKAP11 ALKBH3 ANO9 ANPEP AOC1 APOA5 AQP7 ARHGEF37 ATRIP AZI2 BPI BPIFB3 BPIFB4 C8A CA9 CABIN1 CACNG1 CARTPT CASP8AP2 CCDC198 CCDC92 CCM2L CCNT1 CCSER2 CD40 CD7 CD79B CDHR5 CDK10 CEP350 CEP95 CFAP251 CGN CHAF1A CKAP2L CLCN1 CLCNKB CMYA5 COL27A1 COL7A1 CPAP CRB2 CRYBG2 CUL9 CUX2 CYP3A7 DAB2 DCBLD1 DCHS2 DHRS3 DIDO1 DMXL1 DNAI2 DNAJC6 DOK3 DTX4 DUSP23 EFHC1 ENDOG ENPP6 ERCC4 ERO1A ESAM ESCO1 EXO1 F2RL3 F9 FAM169A FAM193B FAM20C FAM53B FANCM FBXO34 FBXO43 FDPS FHAD1 FOCAD FOSB FOXQ1 FUT6 G6PC1 G6PC3 GAS2L2 GDF15 GFM1 GFM2 GGA2 GLE1 GLIS2 GON4L GP1BA GPR119 GPR156 GPR179 GPR25 GPR75 GRAMD2A GRIN2C HAUS6 HEATR3 HEG1 HEXB HPS1 HROB HYAL3 HYDIN IBA57 IER5 IFFO1 IFI35 IGFN1 IGSF10 IGSF9 IL17C INPPL1 IRAG2 JAML KHDC4 KHDRBS1 KIAA1614 KIDINS220 KIF6 KIF7 KLHDC7A LACTB LAMB3 LEMD2 LGALS3 LIMA1 LIMD1 LMTK1 LPAR1 LRIF1 LRRC10B LRRC15 LRRC19 LRRC66 LY96 MANBA MAPT MASTL MAX MEF2D MEIOC MFGE8 MIA3 MICAL1 MKI67 MLH3 MRPL55 MRPL58 MTBP MYO15A MYO18B MYO9A MYOC MYOM1 N4BP2 NAA50 NDUFB6 NFKBID NHSL2 NHSL3 NIN NLRP3 NOBOX NOCT NPHP4 NPR1 NPR3 NRDE2 ODF2 OGFOD3 OTOG OXR1 PADI3 PAK6 PARP8 PCNX4 PDIA2 PDZD2 PGGHG PHLDB1 PIGN PIGQ PITPNM1 PLAA PLCH1 PLEKHA6 PLEKHG5 PMEL PNOC POLG POLR2M PPIL4 PRAP1 PRC1 PRIM2 PROSER1 PRR14L PRR33 PRRT3 PTCH1 PTGER2 PTGS1 PTPN22 PTPRC PXDNL R3HCC1 RAD50 RBBP6 RBBP8 RBBP8NL RCCD1 RETSAT RFC1 RFX6 RIF1 RIOX1 RIPOR1 ROBO3 RPUSD3 RRM2B RRS1 SAXO1 SBSPON SCRT2 SEC24D SEC31A SECISBP2L SEH1L SELPLG SEMA3F SENP7 SESN2 SH2D3C SH3BP2 SHLD2 SHOC1 SHROOM2 SHROOM4 SIMC1 SLC16A10 SLC23A3 SLC29A3 SLC37A4 SLC39A14 SLC49A4 SLC4A8 SLF1 SLX4 SMIM33 SMTN SNAP47 SNAPC4 SOCS4 SPHK1 SRCIN1 ST14 STAM2 STARD9 STIL STING1 STRAP SWT1 SYNC SYNPO TANGO6 TBC1D2 TBX1 TENT4B TET2 TEX36 THUMPD2 TICAM1 TICRR TIGD3 TMEM259 TMEM69 TNC TNS4 TPBG TPX2 TRIM39 TTC27 TTC3 TUBGCP6 UBA1 UMPS VSIG10L2 VWA5B2 VWF WDCP WEE1 WWC2 XKR8 ZAR1 ZBTB38 ZC3H12A ZGRF1 ZIC5 ZNF142 ZNF335 ZNF469 ZNF598 ZNF628 ZNF777 ZZEF1

Column: 42003_2023_5359_MOESM8_ESM.xlsx-Annotation-Gene_Symbol
Caption: species that have convergently evolved plunge-diving. See Supplementary Note 4 and Supplementary Data 4, **5**  Supplementary Data 5
Genes (321): AARS1 ABHD15 ABRA ACTL7A ADAM8 ADAMTS7 ADAMTSL5 ADGRA2 ADGRB2 ADGRF5 AHNAK2 AKAP11 ALKBH3 ANO9 ANPEP AOC1 APOA5 AQP7 ARHGEF37 ATRIP AZI2 BPI BPIFB3 BPIFB4 C8A CA9 CABIN1 CACNG1 CARTPT CASP8AP2 CCDC198 CCDC92 CCM2L CCNT1 CCSER2 CD40 CD7 CD79B CDHR5 CDK10 CEP350 CEP95 CFAP251 CGN CHAF1A CKAP2L CLCN1 CLCNKB CMYA5 COL27A1 COL7A1 CPAP CRB2 CRYBG2 CUL9 CUX2 CYP3A7 DAB2 DCBLD1 DCHS2 DHRS3 DIDO1 DMXL1 DNAI2 DNAJC6 DOK3 DTX4 DUSP23 EFHC1 ENDOG ENPP6 ERCC4 ERO1A ESAM ESCO1 EXO1 F2RL3 F9 FAM169A FAM193B FAM20C FAM53B FANCM FBXO34 FBXO43 FDPS FHAD1 FOCAD FOSB FOXQ1 FUT6 G6PC1 G6PC3 GAS2L2 GDF15 GFM1 GFM2 GGA2 GLE1 GLIS2 GON4L GP1BA GPR119 GPR156 GPR179 GPR25 GPR75 GRAMD2A GRIN2C HAUS6 HEATR3 HEG1 HEXB HPS1 HROB HYAL3 HYDIN IBA57 IER5 IFFO1 IFI35 IGFN1 IGSF10 IGSF9 IL17C INPPL1 IRAG2 JAML KHDC4 KHDRBS1 KIAA1614 KIDINS220 KIF6 KIF7 KLHDC7A LACTB LAMB3 LEMD2 LGALS3 LIMA1 LIMD1 LMTK1 LPAR1 LRIF1 LRRC10B LRRC15 LRRC19 LRRC66 LY96 MANBA MAPT MASTL MAX MEF2D MEIOC MFGE8 MIA3 MICAL1 MKI67 MLH3 MRPL55 MRPL58 MTBP MYO15A MYO18B MYO9A MYOC MYOM1 N4BP2 NAA50 NDUFB6 NFKBID NHSL2 NHSL3 NIN NLRP3 NOBOX NOCT NPHP4 NPR1 NPR3 NRDE2 ODF2 OGFOD3 OTOG OXR1 PADI3 PAK6 PARP8 PCNX4 PDIA2 PDZD2 PGGHG PHLDB1 PIGN PIGQ PITPNM1 PLAA PLCH1 PLEKHA6 PLEKHG5 PMEL PNOC POLG POLR2M PPIL4 PRAP1 PRC1 PRIM2 PROSER1 PRR14L PRR33 PRRT3 PTCH1 PTGER2 PTGS1 PTPN22 PTPRC PXDNL R3HCC1 RAD50 RBBP6 RBBP8 RBBP8NL RCCD1 RETSAT RFC1 RFX6 RIF1 RIOX1 RIPOR1 ROBO3 RPUSD3 RRM2B RRS1 SAXO1 SBSPON SCRT2 SEC24D SEC31A SECISBP2L SEH1L SELPLG SEMA3F SENP7 SESN2 SH2D3C SH3BP2 SHLD2 SHOC1 SHROOM2 SHROOM4 SIMC1 SLC16A10 SLC23A3 SLC29A3 SLC37A4 SLC39A14 SLC49A4 SLC4A8 SLF1 SLX4 SMIM33 SMTN SNAP47 SNAPC4 SOCS4 SPAG1 SPHK1 SRCIN1 ST14 STAM2 STARD9 STIL STING1 STRAP SWT1 SYNC SYNPO TANGO6 TBC1D2 TBX1 TENT4B TET2 TEX2 TEX36 THUMPD2 TICAM1 TICRR TIGD3 TMEM259 TMEM69 TNC TNS4 TPBG TPX2 TRIM39 TTC27 TTC3 TUBGCP6 UBA1 UMPS VSIG10L2 VWA5B2 VWF WDCP WEE1 WWC2 XKR8 ZAR1 ZBTB38 ZC3H12A ZGRF1 ZIC5 ZNF142 ZNF335 ZNF469 ZNF598 ZNF628 ZNF777 ZZEF1
